Paper: PMC11787201
Gene lists read by software from the paper's tables and supplementary files (Rummagene). Names were converted to human gene symbols, whatever the organism studied; row order is not kept.

Column: 11262_2024_2114_MOESM1_ESM.docx-0-Top_DEGs_in_dengue_with_warning_sign
Genes (13): CCL8, CIBAR2, CXCL10, DCC, DEFB1, EMILIN3, IFI27, KCTD14, MZB1, NES, NKAIN1, SDC1, UCHL1

Column: 11262_2024_2114_MOESM1_ESM.docx-0-Top_DEGs_in_severe_dengue
Genes (13): ATP5MF-PTCD1, BHLHA15, CCL20, CXCL2, CXCL3, DCC, H2BC14, IFI27, KCTD14, MZB1, NES, SDC1, UCHL1

Column: 11262_2024_2114_MOESM1_ESM.docx-1-Top_DEGs_in_dengue_with_warning_sign_group
Genes (20): CCL1, CCL13, CCL2, CCL25, CCL7, CCL8, CCR10, CXCL10, CXCL11, CXCL12, DEFB1, IFI27, IFI35, IL21, IL27, RSAD2, SDC1, SIGLEC1, TNFRSF13B, TNFRSF17

Column: 11262_2024_2114_MOESM1_ESM.docx-1-Top_DEGs_in_severe_dengue_group
Genes (19): CCL1, CCL2, CCL20, CCL25, CCL3, CCL4, CCL7, CCR10, CXCL2, CXCL3, CXCR3, CXCR6, IFI27, IFI27L1, IL1B, IL6, SDC1, TNFRSF13B, TNFRSF17
